Paper: PMC4401998
Source: Rummagene, which extracts columns of genes from supplementary tables. Genes are given as human symbols even where the study used another organism, and not in the table's order.

Column: eplasty15e12.nxml--Gene
Caption: Finally, we looked at putative upstream regulators of these differentially expressed genes (**Table 7**)  Putative upstream regulators*FDR 0.10WNT3APRLTGFB1FDR 0.15HRASSMAD7phosphateAHRARNT2SIM1
Genes (5): CDCA5, CDCA7, CEACAM1, DOCK2, MTARC1

Column: eplasty15e12.nxml--Column_ID
Caption: Finally, we looked at putative upstream regulators of these differentially expressed genes (**Table 7**)  Putative upstream regulators*FDR 0.10WNT3APRLTGFB1FDR 0.15HRASSMAD7phosphateAHRARNT2SIM1
Genes (127): AMMECR1, ANOS1, ANTXR1, ANXA5, AQP1, ATRN, AURKA, B3GALNT1, BCL11B, BET1L, BMP8B, CA11, CASK, CCDC81, CD19, CDCA5, CDCA7, CEACAM1, CENPF, CGNL1, CHN2, CLIC4, COL11A1, COL12A1, COL3A1, CPQ, CPXM2, CRTAC1, CYTH3, DCLK1, DCN, DCTD, DKK2, DLX5, DOCK2, DYNC1I1, EDIL3, EMCN, EPB42, FAM114A1, FAP, FAT4, FBLN1, FBXO32, FCRL2, FGFBP2, FMOD, FOXP2, GDF10, GEM, GOLM1, GPNMB, GRAMD2B, GREM2, HBQ1, HCK, HECTD2, HNRNPDL, IGSF10, IRS1, ITGA11, ITGAM, KEL, LILRA3, LIMA1, LRIG3, LRRC1, LRRC17, LRRC66, MAB21L2, MAP4K3, MATN2, MEX3B, MFAP4, MN1, MT1M, MTARC1, MYO1E, NNAT, OGN, OLR1, PAM, PANX1, PCDH19, PDGFRL, PDPN, PDZRN3, PID1, PMEPA1, POSTN, PPP2R2D, PTPRK, QKI, RAB3IP, RASAL2, RBP4, RGS22, RNASE4, RNF180, RORA, RYK, S100A16, SCN2B, SEPTIN10, SFRP2, SIX2, SNX7, SPOCK1, SPON1, TAGLN, TCEAL2, TM9SF1, TMEM39A, TMTC1, TNS2, TPM1, TRAM2, TRIM10, TSC22D1, TSHZ1, TWF1, USP21, USP46, VPREB1, VWA5A, WNT16, ZBTB38

Column: eplasty15e12.nxml--Upstream_regulator
Caption: Finally, we looked at putative upstream regulators of these differentially expressed genes (**Table 7**)  Putative upstream regulators*FDR 0.10WNT3APRLTGFB1FDR 0.15HRASSMAD7phosphateAHRARNT2SIM1
Genes (8): AHR, ARNT2, HRAS, PRL, SIM1, SMAD7, TGFB1, WNT3A
